Paper: PMC5545734
Source: Rummagene, which extracts columns of genes from supplementary tables. Genes are given as human symbols even where the study used another organism, and not in the table's order.

Column: tp2016273a.nxml--Unnamed_0
Caption: The selection of glutamate and GABA genes yielded a total of 84 genes (**Table 2**)  Glutamatergic and GABAergic genes selected for analysisGPHNNSFSLC32A1aSLC6A1SLC6A11SLC6A12SLC6A13
Genes (5): CALM1, CAMK4, GLS, GRIA1, GRIA2

Column: tp2016273a.nxml--Glutamate_genes
Caption: The selection of glutamate and GABA genes yielded a total of 84 genes (**Table 2**)  Glutamatergic and GABAergic genes selected for analysisGPHNNSFSLC32A1aSLC6A1SLC6A11SLC6A12SLC6A13
Genes (7): GRIA4, GRID1, GRID2, GRIK1, GRIK2, GRIK3, GRIK4

Column: tp2016273a.nxml--GABA_genes
Caption: The selection of glutamate and GABA genes yielded a total of 84 genes (**Table 2**)  Glutamatergic and GABAergic genes selected for analysisGPHNNSFSLC32A1aSLC6A1SLC6A11SLC6A12SLC6A13
Genes (6): GRIK5, GRIN2A, GRIN2B, GRIN2C, GRIN2D, GRIN3A

Column: tp2016273a.nxml--Unnamed_3
Caption: The selection of glutamate and GABA genes yielded a total of 84 genes (**Table 2**)  Glutamatergic and GABAergic genes selected for analysisGPHNNSFSLC32A1aSLC6A1SLC6A11SLC6A12SLC6A13
Genes (5): GRIN3B, GRIP1, GRM1, GRM3, GRM4

Column: tp2016273a.nxml--Unnamed_4
Caption: The selection of glutamate and GABA genes yielded a total of 84 genes (**Table 2**)  Glutamatergic and GABAergic genes selected for analysisGPHNNSFSLC32A1aSLC6A1SLC6A11SLC6A12SLC6A13
Genes (7): GRM5, GRM6, GRM7, GRM8, HOMER1, HOMER2, HOMER3

Column: tp2016273a.nxml--Unnamed_5
Caption: The selection of glutamate and GABA genes yielded a total of 84 genes (**Table 2**)  Glutamatergic and GABAergic genes selected for analysisGPHNNSFSLC32A1aSLC6A1SLC6A11SLC6A12SLC6A13
Genes (6): PICK1, SLC17A1, SLC17A2, SLC17A6, SLC17A8, SLC1A1

Column: tp2016273a.nxml--Unnamed_6
Caption: The selection of glutamate and GABA genes yielded a total of 84 genes (**Table 2**)  Glutamatergic and GABAergic genes selected for analysisGPHNNSFSLC32A1aSLC6A1SLC6A11SLC6A12SLC6A13
Genes (6): SLC1A2, SLC1A3, SLC1A4, SLC1A6, SLC1A7, SLC38A1

Column: tp2016273a.nxml--Unnamed_7
Caption: The selection of glutamate and GABA genes yielded a total of 84 genes (**Table 2**)  Glutamatergic and GABAergic genes selected for analysisGPHNNSFSLC32A1aSLC6A1SLC6A11SLC6A12SLC6A13
Genes (6): ABAT, ALDH5A1, ALDH9A1, DNM1, GABBR1, GABBR2

Column: tp2016273a.nxml--Unnamed_8
Caption: The selection of glutamate and GABA genes yielded a total of 84 genes (**Table 2**)  Glutamatergic and GABAergic genes selected for analysisGPHNNSFSLC32A1aSLC6A1SLC6A11SLC6A12SLC6A13
Genes (6): GABRA1, GABRA2, GABRA4, GABRA5, GABRA6, GABRB1

Column: tp2016273a.nxml--Unnamed_9
Caption: The selection of glutamate and GABA genes yielded a total of 84 genes (**Table 2**)  Glutamatergic and GABAergic genes selected for analysisGPHNNSFSLC32A1aSLC6A1SLC6A11SLC6A12SLC6A13
Genes (5): GABRB2, GABRB3, GABRG1, GABRG2, GABRG3

Column: tp2016273a.nxml--Unnamed_10
Caption: The selection of glutamate and GABA genes yielded a total of 84 genes (**Table 2**)  Glutamatergic and GABAergic genes selected for analysisGPHNNSFSLC32A1aSLC6A1SLC6A11SLC6A12SLC6A13
Genes (6): GABRP, GABRR1, GABRR2, GABRR3, GAD1, GAD2

Column: tp2016273a.nxml--Unnamed_11
Caption: The selection of glutamate and GABA genes yielded a total of 84 genes (**Table 2**)  Glutamatergic and GABAergic genes selected for analysisGPHNNSFSLC32A1aSLC6A1SLC6A11SLC6A12SLC6A13
Genes (6): GPHN, NSF, SLC6A1, SLC6A11, SLC6A12, SLC6A13

Column: tp2016273x1.docx-0-Gene
Caption: Click here for additional data file
Genes (66): CALM1, CALML5, CAMK4, DLG4, GLS, GLUL, GNB1, GNB1L, GNB2, GNB3, GNB4, GNB5, GNG10, GNG11, GNG12, GNG13, GNG2, GNG3, GNG4, GNG5, GNG7, GRIA1, GRIA2, GRIA3, GRIA4, GRID1, GRID2, GRIK1, GRIK2, GRIK3, GRIK4, GRIK5, GRIN1, GRIN2A, GRIN2B, GRIN2C, GRIN2D, GRIN3A, GRIN3B, GRINA, GRIP1, GRM1, GRM2, GRM3, GRM4, GRM5, GRM6, GRM7, GRM8, HOMER1, HOMER2, HOMER3, PICK1, RACK1, SLC17A1, SLC17A2, SLC17A6, SLC17A7, SLC17A8, SLC1A1, SLC1A2, SLC1A3, SLC1A4, SLC1A6, SLC1A7, SLC38A1

Column: tp2016273x1.docx-1-Gene
Caption: Click here for additional data file
Genes (63): ABAT, ADCY1, ADCY10, ADCY2, ADCY3, ADCY4, ADCY5, ADCY6, ADCY7, ADCY8, ADCY9, ALDH5A1, ALDH9A1, AP1B1, AP1G2, AP2A1, AP2A2, AP2B1, AP2M1, AP2S1, DNM1, GABARAP, GABBR1, GABBR2, GABRA1, GABRA2, GABRA3, GABRA4, GABRA5, GABRA6, GABRB1, GABRB2, GABRB3, GABRD, GABRE, GABRG1, GABRG2, GABRG3, GABRP, GABRQ, GABRR1, GABRR2, GABRR3, GAD1, GAD2, GNAS, GPHN, GPR37, KCNH2, KCNN1, KCNN2, KCNN3, KCNN4, KCNQ2, KCNQ3, MRAS, NSF, SLC32A1, SLC6A1, SLC6A11, SLC6A12, SLC6A13, UBQLN1

Column: tp2016273x1.docx-2-Number_of_SNPs
Caption: Click here for additional data file
Genes (47): CALM1, CALML5, CAMK4, GLS, GRIA1, GRIA2, GRIA4, GRID1, GRID2, GRIK1, GRIK2, GRIK3, GRIK4, GRIK5, GRIN1, GRIN2A, GRIN2B, GRIN2C, GRIN2D, GRIN3A, GRIN3B, GRINA, GRIP1, GRM1, GRM2, GRM3, GRM4, GRM5, GRM6, GRM7, GRM8, HOMER1, HOMER2, HOMER3, PICK1, SLC17A1, SLC17A2, SLC17A6, SLC17A7, SLC17A8, SLC1A1, SLC1A2, SLC1A3, SLC1A4, SLC1A6, SLC1A7, SLC38A1

Column: tp2016273x1.docx-3-Number_of_SNPs
Caption: Click here for additional data file
Genes (33): ABAT, ALDH5A1, ALDH9A1, DNM1, GABARAP, GABBR1, GABBR2, GABRA1, GABRA2, GABRA4, GABRA5, GABRA6, GABRB1, GABRB2, GABRB3, GABRD, GABRG1, GABRG2, GABRG3, GABRP, GABRR1, GABRR2, GABRR3, GAD1, GAD2, GPHN, NSF, SLC32A1, SLC6A1, SLC6A11, SLC6A12, SLC6A13, UBQLN1

Column: tp2016273x1.docx-4-Unnamed_0
Caption: Click here for additional data file
Genes (72): ABAT, ALDH5A1, ALDH9A1, CALM1, CAMK4, DNM1, GABBR1, GABBR2, GABRA1, GABRA2, GABRA4, GABRA5, GABRA6, GABRB1, GABRB2, GABRB3, GABRG1, GABRG2, GABRG3, GABRP, GABRR1, GABRR2, GABRR3, GAD1, GAD2, GLS, GPHN, GRIA1, GRIA2, GRIA4, GRID1, GRID2, GRIK1, GRIK2, GRIK3, GRIK4, GRIK5, GRIN2A, GRIN2B, GRIN2C, GRIN2D, GRIN3A, GRIN3B, GRIP1, GRM1, GRM3, GRM4, GRM5, GRM6, GRM7, GRM8, HOMER1, HOMER2, HOMER3, NSF, PICK1, SLC17A1, SLC17A2, SLC17A6, SLC17A8, SLC1A1, SLC1A2, SLC1A3, SLC1A4, SLC1A6, SLC1A7, SLC38A1, SLC6A1, SLC6A11, SLC6A12, SLC6A13, UBQLN1
